Source: Rummagene, which extracts columns of genes from supplementary tables. Genes are given as human symbols even where the study used another organism, and not in the table's order.

Genes (17): FAU, PSMD1, RPS15, RPS16, RPS17, RPS18, RPS19, RPS20, RPS21, RPS23, RPS24, RPS25, RPS26, RPS27, RPS28, RPS29, RPS5
Column: IJMB2010-819060.nxml--Patients
Caption: donovani and one L. infantum were isolated from Sudanese post-Kala-Azar dermatitidis leishmaniasis (PKDL) patients (**Table 2**)  Main characteristics of the isolates and results of relative quantification of resistance genes for Sudanese patients. All patients were visceral leishmaniasis patients except S28, S29, and S30 who presented with post kala-azar dermal leishmaniasis. NA: nonamplifiedS1S2S3S4S5S6S7S8S9S10S11S12s 13S14S15S16S17S18S19S20S21S22S23S24S25S26S27S28S29S30

Paper: PMC2913627
